Paper: PMC11594809
Source: Rummagene, which extracts columns of genes from supplementary tables. Genes are given as human symbols even where the study used another organism, and not in the table's order.

Column: ijms-25-12299.nxml-Table_1-NOX_Isoform
Genes (7): NOX5 NOX3 CYBB NOX4 DUOX2 DUOX1 NOX1

Column: ijms-25-12299.nxml-Table_2-NOX_Isoform
Genes (5): CYBB NOX3 NOX1 NOX5 NOX4
